Paper: PMC6382446
Source: Rummagene, which extracts columns of genes from supplementary tables. Genes are given as human symbols even where the study used another organism, and not in the table's order.

Column: MGG3-7-na-s001.docx-0-Gene
Caption: We identified 63 probably damaging variants in 36 families or trios (Supporting Information Table **S1**)  Click here for additional data file
Genes (46): SMARCA4 SCRIB TSC2 LAMA5 VANGL2 FREM2 MDM4 TCN2 CITED2 HDAC4 CASP9 ABCC3 MOCS2 ALDH1L1 EP300 MEN1 CELSR1 JARID2 TBXT HECTD1 TCN1 BRCA1 GTF2I SLC28A3 TRPM6 NF1 MOCS1 FOXC2 C2CD3 HSPG2 ALPG ITGA3 GRHL3 IFT172 PALLD SALL4 AMT SHROOM3 PAX3 EPOR POR SCARB1 MIB2 NOG NT5E ALPP
